Paper: PMC11139299
Gene lists read by software from the paper's tables and supplementary files (Rummagene). Names were converted to human gene symbols, whatever the organism studied; row order is not kept.

Column: pbio.3002619.s016.xlsx-Fig_2F-Traget
Genes (8): B2M CLIC4 CTLA4 DNMT1 NCOR2 NLRC4 TAX1BP3 VEGFA
